Gene lists read by software from the paper's tables and supplementary files (Rummagene). Names were converted to human gene symbols, whatever the organism studied; row order is not kept.

Genes (32): PIBF1, CEP104, AHI1, CEP120, ARL13B, TCTN1, CC2D2A, B9D2, TCTN3, KIAA0586, TMEM237, CEP290, ARMC9, ARL3, POC1B, TCTN2, ZNF423, B9D1, PDE6D, INPP5E, TMEM138, CEP41, NPHP1, TMEM231, SUFU, RPGRIP1L, CSPP1, MKS1, OFD1, TMEM107, TMEM216, KIF7
Column: trd-4-trd190041.nxml--Gene
Caption: There are 35 genes implicated as causative for JS (**Table 1**)  Genetic causes of Joubert syndrome, listed in ascending order by chromosomal locus, starting with chromosome 1LocusCEP104NPHP1TMEM237ARMC9PDE6DARL13BCC2D2ACPLANE1 (previously C5ORF42)CEP120AHI1CEP41CSPP1TMEM67 (previously MKS3)INPP5ETCTN3SUFUARL3TMEM138TMEM216CEP290POC1BTCTN1TCTN2PIBF1KIAA0586KIF7KATNIP (previously KIAA0556)ZNF423RPGRIP1LTMEM231TMEM107B9D1MKS1B9D2OFD1

Paper: PMC6864416
